Source: Rummagene, which extracts columns of genes from supplementary tables. Genes are given as human symbols even where the study used another organism, and not in the table's order.

Genes (237): ABCA1 ABCB5 ABCC9 ABCG1 ACAN ACOT4 ACTA1 ACTBL2 ACTG2 ADA2 ADAM8 ADAMDEC1 ADAMTS1 ADGRL3 ADRA2C AIF1L ALOX15B ALOX5 ANGPTL1 APOC1 APOC2 APOE AQP9 ATF3 ATP6V0D2 AVPR1A BCAT1 C11orf96 C12orf75 C1QTNF4 C7 CACNA1H CAPG CASQ2 CCL18 CCL3L3 CD84 CD86 CEBPA CEMIP CHI3L1 CHIT1 CHRDL2 CILP CKB CLEC5A CNIH3 CNN1 COL4A6 COMP COXFA4L3 CP CRLF1 CSRP1 CSRP2 CSTB CTSB CTSD CTSH CTSL CTSS CXCL14 CYP27A1 DACT3 DCSTAMP DDX3Y DEFA3 DENND2D DES EGR1 EMX2 FABP5 FAM20A FBP1 FCER1G FGR FHL5 FLNC FOSB FUCA1 GAL GALNT15 GM2A GPNMB GPR20 GZMK HAMP HAVCR2 HBA2 HBD HK2 HLA-DQA1 HLA-DQA2 HLA-DQB2 HLA-DRB4 HOXA5 HOXA6 HOXA7 HOXC10 HOXC4 HOXC6 HOXC8 HOXC9 HOXD8 HPSE HPSE2 HRK HS3ST2 HTRA4 IGF2 IGLL1 IGLL5 IGSF6 IL18 IL1RN IL4I1 IRF5 IRX1 ITGA7 ITGAD ITGAM ITGAX ITGB2 ITIH3 ITIH4 KCNJ5 KLHL6 KRT14 KRT31 LAIR1 LAPTM5 LDLR LGI4 LILRA4 LILRA6 LILRB4 LIPA MAPK13 MAPK4 MARCO MCAM MMP1 MMP12 MMP7 MMP9 MREG MS4A4A MSR1 MUSTN1 MYH11 MYOC MYOM1 MYRIP NIPAL4 NPY1R NR4A2 NR4A3 NRIP3 NRN1 NTRK2 P2RX1 P2RX7 PAQR5 PARM1 PDE6G PDPN PDZRN4 PGAM2 PGM5 PITX1 PKD2L1 PLA2G2A PLA2G7 PLBD1 PLIN4 PLPP4 PTCRA RAB42 RASD1 RASL12 RBPMS2 RERGL RHOB RPS4Y1 RPS4Y2 RTN4R RYR2 S1PR3 SAA2 SBSPON SCD SCIN SCN4B SCRG1 SDS SERPINA1 SIGLEC14 SLAMF7 SLAMF8 SLC15A3 SLC1A3 SLC29A3 SLC2A5 SLC37A2 SLC47A1 SLN SMOC1 SMPDL3A SMTN SORBS1 SOWAHD SPP1 SRL SSC5D STAC2 SULT1C2 SUSD2 SYNM SYNPO2 TBC1D2 THBS4 TIFAB TM4SF19 TMEM255A TMEM37 TMEM61 TMOD1 TRDN TREM1 TREM2 TSPAN10 UCP2 VIT VMO1 VNN1 WFDC1 ZFHX4
Column: 41598_2023_50689_MOESM6_ESM.xlsx-Sheet1-Supplementary_Table_S4_DEGs_in_the_PyroptosisScoreH_cluster_and_PyroptosisScoreL_cluster
Caption: and 114 downregulated ones when comparing high and low pyroptosis score clusters (Supplementary Table **S4**)  Supplementary Table S4

Genes (5): AIM2 CASP1 GSDMD IL18 NLRC4
Column: 41598_2023_50689_MOESM4_ESM.xlsx-Sheet1-Supplementary_Table_S2_Primary_antibodies_used_in_Western_Blot
Caption: milk for 1 h at room temperature, then blotted with primary antibody (Supplementary Table **S2**)  Supplementary Table S2

Genes (13): AIM2 CASP1 CASP8 CASP9 DDX3X DHX9 GSDMB GSDMD IL18 NAIP NLRC4 NLRP9 STAT3
Column: 41598_2023_50689_MOESM8_ESM.xlsx-Sheet1-Supplementary_Table_S6_Lists_of_13_signature_genes_of_pyroptosis
Caption: regression analysis was applied to these 28 genes and identified 13signature genes (Supplementary Table **S6**)  Supplementary Table S6

Genes (10): AIM2 CARD8 CASP1 CASP5 GSDMD IL18 NLRC4 NLRP1 NLRP3 PYCARD
Column: 41598_2023_50689_MOESM7_ESM.xlsx-Sheet1-Supplementary_Table_S5_Lists_of_10_hub_genes_of_pyroptosis-related_genes
Caption: in order to construct a PPI network (Fig. 7a). Ten hub genes (Supplementary Table **S5**)  Supplementary Table S5

Genes (52): AIM2 APIP CARD8 CASP1 CASP3 CASP4 CASP5 CASP6 CASP8 CASP9 DDX3X DHX9 DPP8 DPP9 ELANE FOXO3 GBP1 GJA1 GPX4 GSDMA GSDMB GSDMC GSDMD GSDME GZMA GZMB HMGB1 IL18 IL1B IL6 NAIP NLRC4 NLRP1 NLRP2 NLRP3 NLRP6 NLRP7 NLRP9 NOD1 NOD2 PJVK PLCG1 PRKACA PYCARD SCAF11 SIRT1 STAT3 TIRAP TNF TREM2 TXNIP ZBP1
Column: 41598_2023_50689_MOESM5_ESM.xlsx-Sheet1-Supplementary_Table_S3_Lists_of_52_pyroptosis-related_genes
Caption: We analyzed 52 pyroptosis-related genes (Supplementary Table **S3**)  Supplementary Table S3

Paper: PMC10761966
